Paper: PMC2795926
Gene lists read by software from the paper's tables and supplementary files (Rummagene). Names were converted to human gene symbols, whatever the organism studied; row order is not kept.

Column: 1753-6561-3-S7-S29.nxml--Gene_Code
Caption: validate the 103 gene-gene interactions (involving 91 unique genes) which were identified by the **2**  SNP-pairs with large epistatic effects validated with WTCCC dataHCP5HLA-BHLA-CTCF19CCHCR1BAT2MICA
Genes (7): BTNL2 CPQ HLA-DQB1 HLA-DRA MYO18B PTPN22 TSBP1

Column: 1753-6561-3-S7-S29.nxml--Gene1
Genes (6): CCHCR1 HLA-B HLA-C MICA PRRC2A TCF19
